Paper: PMC12141176
Source: Rummagene, which extracts columns of genes from supplementary tables. Genes are given as human symbols even where the study used another organism, and not in the table's order.

Column: 12672_2025_2782_MOESM2_ESM.xlsx-pathway_genes-GOBP_LACTATE_METABOLIC_PROCESS
Genes (16): LDHAL6B, LDHC, LDHA, HIF1A, PARK7, HAGH, TP53, ACTN3, PFKFB2, LDHB, PER2, PNKD, SLC25A12, TIGAR, GATD1, LDHD

Column: 12672_2025_2782_MOESM2_ESM.xlsx-pathway_genes-HP_INCREASED_SERUM_LACTATE; 12672_2025_2782_MOESM2_ESM.xlsx-pathway_genes-HP_INCREASED_SERUM_LACTATE_1
Genes (183): NDUFAF6, SLC25A4, PDHX, CLPB, PDP1, ATPAF2, SLC7A7, TANGO2, SOD1, PDSS1, COQ8A, AARS2, MRPS28, MTFMT, COX14, COX4I1, NDUFS8, NDUFA12, KARS1, MECP2, YARS1, ACAT1, MIPEP, FDX2, GTPBP3, MRPS34, PUS1, PDSS2, SCO2, LIAS, HSD17B10, POLG2, ISCU, FASTKD2, ACAD9, MT-ND3, CYC1, DLD, NDUFV1, LDHA, TRMU, PNPO, HTRA2, MRPS14, COX15, CYP27A1, NDUFA13, UQCRC2, NDUFC2, NDUFS4, GYS2, NDUFV2, COX6B1, NDUFA1, MT-CO3, MT-ND5, ADAMTS13, LONP1, MT-CO2, SLC25A10, NDUFA2, C1QBP, PNPLA8, SLC25A26, NDUFB8, PHKG2, POLG, TRMT5, TK2, CA5A, TRMT10C, NDUFA9, RARS1, GFM2, SERAC1, GFM1, MT-ND1, SLC25A42, PET117, DARS2, ATAD3A, NFS1, OCRL, GOT2, NDUFA10, MPC1, PDHA1, ISCA1, EARS2, SYNJ1, SDHA, ECHS1, TARS2, NDUFS3, COQ2, SURF1, TIMM22, TMEM126B, COQ4, NDUFS1, PNPT1, NDUFAF2, NDUFAF5, CARS2, ACAT2, MICOS13, MT-CO1, PMPCB, NDUFB9, NDUFA8, LIPT2, NDUFAF1, MT-ND6, LYRM7, OGDH, COX5A, LRPPRC, RNASEH1, LIPT1, DNAJC19, TSFM, UQCC3, NDUFS7, TMEM70, MRPS22, RRM2B, COQ9, FARS2, TWNK, DGUOK, SCO1, NARS2, TIMM50, MRPS16, SLC25A3, SFXN4, AGK, SDHB, DNM1L, MT-ND2, NDUFA11, NDUFAF3, MRPL3, FBXL4, HMGCL, MDH2, FOXRED1, RARS2, YARS2, MTO1, NDUFS2, PITRM1, COX20, MTRFR, MRPL44, TUFM, SUCLG1, UQCRB, RMND1, AIFM1, COX6A2, HS6ST2, COX8A, MT-ND4, TXN2, HIBCH, NAXE, COX10, BCS1L, WARS2, IFT56, SLC19A3, MRPL12, PC, CHCHD10, UQCRQ, MT-ATP6, TACO1, HPDL, PYGL, NGLY1, PET100, COXFA4

Column: 12672_2025_2782_MOESM2_ESM.xlsx-pathway_genes-HP_LACTIC_ACIDOSIS
Genes (172): NDUFS8, PDHX, NDUFS4, TRNT1, COQ2, PDHB, NDUFB10, LIG3, PYGL, MARS1, SLC25A19, EARS2, LARS2, LIPT1, TUFM, NDUFB9, ACAD9, DGUOK, TMEM126B, AGK, LARS1, MT-ND3, RMND1, LIPT2, NUBPL, COX8A, OGDH, COQ9, MRPS16, SFXN4, NDUFS2, SCO2, PPM1B, CA5A, POLG, ATP5F1E, NDUFV2, RYR1, NDUFA1, LIAS, COX6B1, MT-ND6, SQOR, PDP1, PHKA2, ELAC2, HADHA, TKFC, GATC, MT-ND1, TMEM70, PHKG2, ETHE1, FH, MRPS14, TYMP, BCS1L, MTO1, COXFA4, NDUFAF6, PHKB, MT-ND2, MRPS34, GTPBP3, DNM1L, COX16, WARS2, TPK1, ISCU, LONP1, PLPBP, MPC1, PCCA, FBXL4, SDHA, BOLA3, TRMU, PMPCA, MT-CO2, COA6, FBP1, MLYCD, TIMMDC1, DLAT, MT-CO1, NDUFAF4, COA8, AARS2, BCKDHB, NDUFS3, NDUFA6, COQ8A, SLC25A13, ALDOB, SLC3A1, DLD, GFER, ATPAF2, SLC13A5, G6PC1, NDUFB11, HADHB, YARS2, ALDH7A1, NDUFS7, TAFAZZIN, TANGO2, CYC1, NDUFAF8, QRSL1, FOXRED1, MIPEP, IBA57, PCK1, NDUFS1, SUCLG1, LRPPRC, PET100, SUCLA2, MICOS13, PDHA1, TSFM, USP18, PC, LYRM4, SERAC1, MT-ND4, NDUFAF5, TK2, NFU1, SURF1, MRPS7, UQCRFS1, PUS1, FARS2, PCCB, UQCC3, SLC25A42, SLC25A26, LYRM7, PREPL, NDUFA10, SLC25A3, SLC25A4, NDUFAF1, NDUFA11, PNPLA8, NDUFAF3, HADH, SLC37A4, MT-ND5, MT-CYB, NDUFA8, NDUFS6, MT-CO3, BCKDHA, GATB, TRMT10C, RRM2B, ATP5F1D, NDUFV1, NDUFB3, CAMKMT, NDUFAF2, NADK2, DBT, SDHD, MPV17, NAXE, COX10, PDSS2, HSD17B10

Column: 12672_2025_2782_MOESM2_ESM.xlsx-pathway_genes-HP_LACTICACIDURIA
Genes (17): MT-ATP6, MT-ND4, MT-ND2, PDP1, SUCLG1, LDHD, MT-ND3, NDUFS4, MT-ND1, NDUFB10, SDHD, GATM, SLC25A21, MT-ND6, PET117, NFS1, MT-ND5

Column: 12672_2025_2782_MOESM2_ESM.xlsx-pathway_genes-HP_SEVERE_LACTIC_ACIDOSIS
Genes (8): COX16, NDUFS4, TRMU, PDSS2, SLC25A26, PDHA1, COQ2, SLC25A4

Column: 12672_2025_2782_MOESM2_ESM.xlsx-pathway_genes-GOBP_LACTATE_TRANSMEMBRANE_TRANSPORT
Genes (7): SLC16A8, EMB, SLC16A3, SLC5A8, SLC16A1, SLC5A12, SLC16A7

Column: 12672_2025_2782_MOESM2_ESM.xlsx-pathway_genes-GOMF_LACTATE_DEHYDROGENASE_ACTIVITY
Genes (6): LDHC, LDHD, LDHB, LDHA, LDHAL6A, LDHAL6B

Column: 12672_2025_2782_MOESM2_ESM.xlsx-pathway_genes-HP_ABNORMAL_BRAIN_LACTATE_LEVEL_BY_MRS
Genes (23): HSD17B10, MT-ND6, SUCLG1, MT-CO3, SCO2, CYP27A1, MT-ND4, MT-CO2, MT-CO1, MT-ND1, COX16, DNM1L, KARS1, NDUFAF3, SDHB, MT-ND5, COG8, NDUFB8, SURF1, HPDL, SQOR, NDUFS2, MTRFR

Column: 12672_2025_2782_MOESM2_ESM.xlsx-pathway_genes-HP_ABNORMAL_LACTATE_DEHYDROGENASE_LEVEL
Genes (69): MYC, LDHA, POMGNT1, RB1, PNPLA2, DAG1, MT-CO3, SLC4A1, PLEC, SLC19A1, MPL, LARGE1, SPP1, SIL1, RHCE, MT-CO1, PLA2G6, POMT1, TP53, FKTN, SLC25A13, ZNFX1, STAT4, POMT2, ACADM, PIGA, GATA2, LIPA, LYST, INPP5K, LPIN1, HLA-DRB1, TET2, FKRP, SLC7A7, KCNN4, CPT2, RHD, KY, PIEZO1, COL4A1, USB1, RHAG, CALR, JAK2, CD46, CFH, CFI, GATA1, B3GALNT2, MVK, HBB, RXYLT1, B4GAT1, RPS14, TCIRG1, CRPPA, IRAK1, PITRM1, VPS13A, AKR1D1, CHEK2, POMK, ACAD9, GAA, OCRL, HMOX1, POMGNT2, FLI1

Column: 12672_2025_2782_MOESM2_ESM.xlsx-pathway_genes-HP_ELEVATED_LACTATE_PYRUVATE_RATIO
Genes (5): NDUFS4, SUCLG1, GFM1, NDUFB10, MRPL3

Column: 12672_2025_2782_MOESM2_ESM.xlsx-pathway_genes-HP_INCREASED_CIRCULATING_LACTATE_DEHYDROGENASE_CONCENTRATION
Genes (49): OCRL, CFI, JAK2, PNPLA2, PLA2G6, USB1, LIPA, LYST, SLC7A7, SLC25A13, RHAG, KY, PIEZO1, RB1, SLC4A1, SLC19A1, VPS13A, TCIRG1, HBB, CALR, FLI1, MYC, PITRM1, GAA, PIGA, ZNFX1, TET2, RPS14, CPT2, HMOX1, MT-CO3, RHCE, HLA-DRB1, SPP1, MVK, MT-CO1, RHD, IRAK1, LPIN1, TP53, CFH, CHEK2, STAT4, MPL, KCNN4, PLEC, AKR1D1, ACAD9, CD46

Column: 12672_2025_2782_MOESM2_ESM.xlsx-pathway_genes-HP_INCREASED_CSF_LACTATE
Genes (94): LONP1, SLC19A3, NDUFAF8, HSD17B10, HPDL, MT-ND6, COX8A, ALDH4A1, SDHA, FOXRED1, NDUFS4, COA8, COX20, NDUFS7, GFM2, NDUFAF2, NARS2, NDUFA11, TRAPPC12, NDUFA12, LIPT1, NDUFA2, PDHA1, MT-ND4, RARS2, PET117, NDUFAF5, COX6B1, TRMT10C, NDUFA10, MRPS34, NDUFA13, NDUFB11, SUCLG1, TIMMDC1, TMEM126B, NDUFV2, MT-ND3, SLC25A4, NDUFS6, NDUFS2, PDHX, COX15, HTRA2, ECHS1, NDUFA8, PNPT1, TXN2, NDUFAF4, AIFM1, RMND1, COXFA4, MTRFR, NDUFB8, TACO1, MT-CO1, PET100, MT-CO3, NDUFB10, NDUFAF1, NDUFA6, MTFMT, MT-ND2, COQ8A, SLC39A8, LRPPRC, SLC13A3, NAXE, GFM1, MECP2, MT-ND1, COX14, NDUFB3, MT-CO2, SCO2, MT-ND5, NUBPL, NDUFAF6, DARS2, NDUFA1, MPV17, NDUFAF3, NDUFV1, NDUFB9, NDUFS3, MT-ATP6, MDH2, NDUFS1, NDUFS8, COX4I1, SLC25A19, SURF1, NDUFA9, COX10

Column: 12672_2025_2782_MOESM2_ESM.xlsx-pathway_genes-GOMF_LACTATE_TRANSMEMBRANE_TRANSPORTER_ACTIVITY
Genes (6): SLC16A8, SLC16A7, SLC5A8, SLC16A3, SLC5A12, SLC16A1

Column: 12672_2025_2782_MOESM3_ESM.xlsx-Sheet1-Gene_Symbol
Genes (345): IRAK1, PDSS2, NDUFB3, TKFC, DLD, NDUFS1, NDUFV1, COA6, NDUFB8, MVK, SLC19A3, PER2, SLC5A12, ALDH4A1, TUFM, NADK2, POLG2, NDUFA2, PHKG2, CHEK2, BCKDHA, SURF1, LARGE1, TRMT10C, NDUFS8, PET117, SUCLG1, OCRL, NFS1, NDUFA13, PHKA2, ISCA1, SLC16A3, CD46, SQOR, RXYLT1, AARS2, INPP5K, POLG, COXFA4, PITRM1, NDUFA1, PREPL, CALR, LDHAL6A, GYS2, MPV17, TARS2, TET2, UQCC3, NDUFA12, TRNT1, HADHA, SYNJ1, PDSS1, MT-ND6, SUCLA2, ETHE1, DARS2, RMND1, RB1, WARS2, HBB, TANGO2, MRPS7, COL4A1, ADAMTS13, B4GAT1, TRAPPC12, SLC19A1, PLEC, GOT2, RARS2, POMK, COQ4, FKTN, ATP5F1D, NDUFAF2, MYC, TSFM, SLC37A4, ACTN3, MTRFR, MT-ND5, COG8, IFT56, SLC4A1, PDHX, TXN2, ISCU, SERAC1, COX4I1, PET100, COQ9, HIF1A, C1QBP, NAXE, COA8, RARS1, PNPLA2, TP53, ELAC2, GATD1, PIEZO1, NUBPL, ACAT2, NDUFS4, POMT1, ATAD3A, MTFMT, GATA1, FDX2, CYP27A1, VPS13A, TWNK, BCKDHB, MICOS13, SLC25A21, LIAS, LARS1, DBT, SDHB, SFXN4, MRPS22, LIPT2, SLC5A8, KY, SPP1, NDUFA10, SLC16A7, MARS1, LIPA, TACO1, ALDOB, NARS2, MRPL44, KARS1, FLI1, G6PC1, RHAG, MT-ND3, SLC25A10, MTO1, NDUFA11, SLC13A3, DNAJC19, TCIRG1, NDUFV2, PMPCA, POMGNT2, AIFM1, HSD17B10, SOD1, FARS2, NDUFA6, CFH, AKR1D1, STAT4, MT-CO2, COX6A2, UQCRB, MDH2, HMGCL, SLC25A42, UQCRFS1, HPDL, ACADM, HADH, CHCHD10, CARS2, FBP1, BOLA3, PCCB, TMEM126B, COQ8A, SCO1, KCNN4, COX10, MLYCD, SLC25A4, LIPT1, NDUFAF3, SIL1, PPM1B, HTRA2, NFU1, LYRM4, SLC25A3, GATM, NDUFS7, TIMM22, FH, MRPS14, ACAT1, MRPS34, AGK, PHKB, PMPCB, PDHB, MT-CYB, SDHA, TMEM70, BCS1L, COX5A, NDUFAF4, FKRP, GATB, MT-CO3, COX6B1, B3GALNT2, MIPEP, LDHB, NGLY1, NDUFAF1, RRM2B, ALDH7A1, GFM2, HMOX1, LRPPRC, TIMMDC1, LDHAL6B, NDUFB10, MPL, MECP2, IBA57, MT-ATP6, HS6ST2, CAMKMT, UQCRQ, MRPS16, MT-CO1, TYMP, PC, PNPO, FASTKD2, MRPS28, GFM1, USB1, POMT2, SLC39A8, LYST, SLC16A1, TRMT5, SLC7A7, LPIN1, HIBCH, LDHC, CYC1, SLC25A12, COX16, GATC, LARS2, NDUFC2, COQ2, SLC25A13, PNKD, PDP1, YARS2, CFI, ACAD9, PCCA, COX8A, DLAT, NDUFS3, USP18, RYR1, SCO2, LYRM7, ECHS1, SLC13A5, PUS1, COX15, NDUFS2, MRPL12, GAA, JAK2, COX20, MT-ND4, FBXL4, DNM1L, COX14, PDHA1, MPC1, EMB, GFER, LONP1, GTPBP3, TRMU, UQCRC2, PFKFB2, CLPB, RPS14, SLC25A26, HADHB, SLC25A19, RNASEH1, MRPL3, HAGH, MT-ND2, SDHD, OGDH, PLA2G6, TK2, NDUFAF5, POMGNT1, TIGAR, ATPAF2, PARK7, DAG1, PLPBP, PNPLA8, TIMM50, RHD, GATA2, NDUFAF8, YARS1, LDHD, RHCE, NDUFB11, NDUFA8, LIG3, ATP5F1E, DGUOK, CRPPA, MT-ND1, NDUFS6, PCK1, SLC3A1, ZNFX1, CPT2, FOXRED1, CA5A, NDUFA9, HLA-DRB1, SLC16A8, QRSL1, LDHA, PNPT1, NDUFAF6, PIGA, NDUFB9, EARS2, PYGL, TAFAZZIN, TPK1
